Paper: PMC12558498
Gene lists read by software from the paper's tables and supplementary files (Rummagene). Names were converted to human gene symbols, whatever the organism studied; row order is not kept.

Column: pgen.1011897.s013.xlsx-Sheet1-Unnamed_4; pgen.1011897.s016.xlsx-Sheet1-Unnamed_4
Genes (6): MYBPC3 MTSS1 CDKN1A PITX2 EYS TTN

Column: pgen.1011897.s014.xlsx-Sheet1-Unnamed_4
Genes (88): SLC4A7 ORC5 KLF12 PHACTR1 CLCNKA NEURL1 IRAK1BP1 ZFHX3 ACTN2 HSD17B12 CHMP3 SCARB1 EPHA5 POM121C RIC8B TMEM18 KLHL3 BPTF TRPC3 ZEB2 NFIA NPC1 TUBA3C GNPDA2 ILRUN COX7C SRR CDKN2B PDLIM5 BAZ1A MIA3 AOPEP COL4A2 SGIP1 ZNF280A HLF CELF4 AK5 PNMT USP3 PRKD1 LPL PITX2 GOSR2 TWSG1 ABO KCNIP4 CACNB2 CAMK2D FANCL ABHD17C E2F6 NFAT5 SLC39A8 GALNT16 CDKN1A LPA TTC39A CASZ1 CAND2 PMAIP1 FLNC SPATS2L HIVEP3 BACH1 USP36 BAG3 CMIP YPEL2 BCL2L12 SYMPK ASXL3 ABCG8 PLPP3 ATXN2 PAIP2 SYNPO2L CIAO3 FAM133B HDGFL1 ABHD5 HLA-DQA1 OR2A2 IGFBP7 CELSR2 KCNB1 STRN FTO

Column: pgen.1011897.s027.xlsx-Sheet1-Unnamed_5
Genes (8): SQLE PLEKHA3 MTSS1 SVIL FKBP7 SIPA1L3 TTN PRKRA
